Gene lists read by software from the paper's tables and supplementary files (Rummagene). Names were converted to human gene symbols, whatever the organism studied; row order is not kept.

Genes (9): APC, BRCA1, CCND2, CDH1, CDKN2A, DAPK1, ESR1, GSTP1, PGR
Column: v1.xml-Table_I-Unnamed_0; v1.xml-Table_III-Unnamed_0; v1.xml-Table_IV-Unnamed_0

Genes (10): APC, BRCA1, CCND2, CDH1, CDKN2A, DAPK1, ESR1, GSTP1, PGR, TWIST1
Column: v1.xml-Table_II-Unnamed_0

Genes (7): APC, BRCA1, CCND2, DAPK1, ESR1, GSTP1, PGR
Column: v1.xml-Table_V-Unnamed_0

Paper: PMC4706465
